Paper: PMC12886777
Gene lists read by software from the paper's tables and supplementary files (Rummagene). Names were converted to human gene symbols, whatever the organism studied; row order is not kept.

Column: 42003_2026_9647_MOESM1_ESM.pdf-1-WNT7A
Genes (26): FZD3 FZD7 FZD2 WNT10A PTK7 FZD9 FZD10 FZD8 FZD4 VANGL2 VANGL1 RYK FZD6 WNT10B WNT9B WNT7B WNT9A AXIN2 WNT11 FZD1 WNT16 FZD5 ROR2 WNT8A ROR1 WNT8B

Column: 42003_2026_9647_MOESM1_ESM.pdf-2-Gene_Name
Genes (10): GAPDH WNT3A WNT2 WNT4 WNT1 WNT5B WNT5A WNT3 WNT2B WNT6

Column: 42003_2026_9647_MOESM2_ESM.xlsx-Supplementary_Fig_5-FZD1
Genes (5): FZD10 RYK FZD4 FZD7 PTK7
